Paper: PMC6365901
Source: Rummagene, which extracts columns of genes from supplementary tables. Genes are given as human symbols even where the study used another organism, and not in the table's order.

Column: ol-17-03-2777.nxml--Gene
Caption: was achieved with the human reference gene GAPDH. The primers used are presented in **Table I**  Genes and primers used for reverse transcription-quantitative polymerase chain reactionCDK6MSH6EGFRDNMT1GAPDH
Genes (5): CDK6, DNMT1, EGFR, GAPDH, MSH6
